Gene lists read by software from the paper's tables and supplementary files (Rummagene). Names were converted to human gene symbols, whatever the organism studied; row order is not kept.

Genes (9): ARID1A RB1 MSH2 FH ARAF NOTCH2 TP53 ERBB4 EXO1
Column: amjcaserep-21-e923130.nxml--Gene
Caption: the Illumina NextSeq platform. NGS showed pathogenic mutations in TP53, CDH-1, RB1, and ARIDA1A (**Table 1**)  Molecular profile of the tumor with targeted exome next-generation sequencing, using illumina NextSeq platformCDH-1TP53RB1ARID1ANOTCH2FHEXO1MSH2ERBB4ARAF

Paper: PMC7370577
